Paper: PMC6054764
Gene lists read by software from the paper's tables and supplementary files (Rummagene). Names were converted to human gene symbols, whatever the organism studied; row order is not kept.

Column: ott-11-4105.nxml--Gene_symbol
Caption: The top ten genes evaluated by connectivity degree in the PPI network were identified (**Table 3**)  Top ten hub genes with higher degree of connectivityCDK1CCNB1BIRC5AURKAPLK1MAD2L1BUB1BNDC80BUB1KIF11
Genes (10): CDK1, PLK1, BIRC5, BUB1B, BUB1, NDC80, KIF11, AURKA, CCNB1, MAD2L1
